Paper: PMC12074465
Gene lists read by software from the paper's tables and supplementary files (Rummagene). Names were converted to human gene symbols, whatever the organism studied; row order is not kept.

Column: sensors-25-02808.nxml-Table_2-Identifier; sensors-25-02808.nxml-Table_5-Fault_Type
Genes (10): F9, ATP5PF, F5, F11, F3, F2, F8, F10, F7, F12
